Gene lists read by software from the paper's tables and supplementary files (Rummagene). Names were converted to human gene symbols, whatever the organism studied; row order is not kept.

Genes (268): ABCA6, ACBD6, ACKR5, ADAM19, ADAMTS16, ADAMTS6, ADGB, AGT, ANKAR, ANKRD36, ANKRD62, ANP32B, APOBR, ARFGEF2, ARHGAP10, ARHGAP11B, ARHGAP18, ARMCX4, ASXL3, ATP13A1, ATRNL1, B3GALT1, BBS1, BUB1B, C5orf15, CAP2, CAVIN1, CCDC102A, CCL3, CDH23, CDH6, CEP350, CFAP46, CFAP65, CHD7, CHP2, CMYA5, CNTRL, COL3A1, COX7B2, CSH2, CSMD1, CTSZ, CUL5, CUX2, CXCL12, CYLC2, DCAF12L1, DCHS1, DGKB, DNAH5, DNAH8, DNAH9, DNAJC13, DPPA4, EBF3, EIF2AK4, EIF5B, ENTHD1, EOLA2, ERG28, ERVV-1, EXOC3L4, F13B, FAM181B, FAM47B, FAT2, FBXO47, FBXW2, FCHSD2, FCRL4, FGD6, FNDC1, FRG2C, FRMPD3, FSIP2, GABRG1, GALNT5, GFRAL, GGNBP2, GK5, GLI2, GLRX5, GPR179, GPR19, GREB1L, GRIN2B, GRSF1, GUCY1A2, HAUS5, HCFC2, HECTD4, HFM1, HINT3, HIVEP2, HOXA5, HOXB3, HS3ST5, IGF2, IL1RAPL2, IZUMO3, KATNIP, KCNV1, KEL, KIF1B, KRTAP9-1, LAMP3, LANCL2, LBX1, LIPN, LNPK, LONP1, LPA, LPL, LRCH2, LRP1B, LRRC7, LRTM3, MAGEL2, MAMDC4, MAOB, MAP2, MAST1, ME1, MED25, MEIG1, MEIOSIN, MEOX2, METRN, MIOS, MIS18A, MMP27, MROH2B, MUC12, MUC2, MYO10, MYOM3, MYT1, NBEA, NBEAL1, NCAPG, NEU3, NLGN1, NOTCH4, NPHP3, NPHS1, NUP107, NUP133, OAF, OIT3, OR2B11, OR2C3, OR4K14, OR52N1, OR6K6, OR6S1, OR6V1, OR8J3, OR8U3, OTUD6A, OXCT1, P2RX3, P2RY13, PADI3, PADI6, PARP4, PCDHB10, PCDHB3, PCDHB5, PDZK1IP1, PER1, PHIP, PLCH2, PPEF2, PPM1E, PPP1R15B, PPP1R3C, PRR12, PRR32, PRR5, PRRC2B, PRSS38, PSMC6, PSME4, RAB3IL1, RAB8B, RANBP2, RBBP8NL, RBMXL3, RELCH, RETREG3, RNF20, RNF44, ROS1, RTP5, RYR2, SACK1C, SACS, SALL3, SAMD15, SCG3, SCLT1, SDHAF3, SEC13, SEC23A, SEC62, SFRP2, SFRP4, SH3TC2, SHANK2, SHISA2, SHKBP1, SI, SIK2, SLC22A16, SLC2A1, SLC32A1, SLC6A1, SLC7A14, SPATA31D1, SPATA31E1, SPEM2, SPPL2C, SPTA1, SPTBN2, SRA1, STK11, STPG2, TBC1D32, TDRD12, TDRD15, TMEM119, TNN, TRAK2, TRIM5, TRPC5, TRPC6, TTC6, UBXN2A, UFL1, USH2A, USP18, VSTM2B, VWC2, VWDE, VWF, WNT10A, WRN, WTIP, XK, XKR7, XPO4, YLPM1, ZBTB34, ZCCHC14, ZFC3H1, ZFHX4, ZNF215, ZNF318, ZNF324B, ZNF354C, ZNF441, ZNF646, ZNF80, ZNF804A, ZNF831, ZNF99, ZSCAN21
Column: jciinsight-7-155804-s146.xlsx-All_mut_TB-Gene_Name
Caption: Supplemental data set 2

Genes (25): ABI1, ARID1B, ATRX, BUB1B, CHEK2, CNTRL, CUX1, ELF4, ERC1, FANCD2, FCRL4, KAT6B, KEAP1, KRAS, LRP1B, PDE4DIP, PER1, PTPN13, RANBP2, RBM10, RET, ROS1, SFRP4, STK11, WRN
Column: jciinsight-7-155804-s146.xlsx-All_mut_TB-CGC_Gene_Symbol
Caption: Supplemental data set 2

Genes (8): ALK, CLDN7, ERG, ETV6, FGFR1, IGH, KMT2A, PDGFRB
Column: jciinsight-7-155804-s146.xlsx-All_mut_TB-CGC_Translocation_Partner
Caption: Supplemental data set 2

Genes (432): ABCA12, ABCC9, ACKR5, ACTG2, ADAM19, ADAM32, ADAMTS16, ADAMTS6, ADGB, ADGRG2, ADGRL3, AGT, AKAP14, ALKBH8, AMTN, ANK3, ANKAR, ANKRD62, ANP32B, APOBR, APOL3, ARFGEF2, ARHGAP10, ARHGAP18, ARHGEF11, ARHGEF6, ARID1B, ARL1, ARMC3, ARMCX4, ASXL3, ATP13A1, ATP6V1C2, ATRNL1, ATRX, ATXN2, B3GALT1, B3GALT5, BEND4, BIRC7, BPTF, BTF3L4, BTNL9, C2CD5, C5orf15, CACNA1C, CACNA1E, CAP2, CASP5, CASS4, CAVIN1, CCDC102A, CCL3, CCN4, CD276, CDH23, CDH6, CENPE, CEP350, CERT1, CES5A, CFAP46, CFAP65, CHEK2, CHIT1, CHP2, CLSPN, CMYA5, CNGA1, CNOT10, CNTN6, COA8, COL3A1, COP1, COPB1, COX7B2, CSAG1, CSH2, CSMD1, CSMD3, CTNNA2, CTNNA3, CTPS2, CTSZ, CUX1, CUX2, CYB561, CYLC2, CYP26B1, DAZL, DCAF12L1, DCHS1, DLG2, DNAH5, DNAH8, DNAH9, DNAJC13, DPP6, DPPA4, EBF3, ECT2, EIF2AK4, EIF5B, ELF4, ENTHD1, EOLA2, EPGN, ERC1, ERG28, ERVV-1, EYA4, F13B, FAM181B, FAM185A, FAM193A, FAM47B, FANCD2, FAT2, FBXL7, FBXO44, FBXO47, FBXW2, FCHSD2, FCRL3, FCRL4, FGD6, FILIP1, FKBP9, FLNA, FNBP4, FNDC1, FRG2, FRMPD3, FSIP2, FXR1, GABRB2, GABRG1, GALNT5, GALNT9, GFPT1, GFRAL, GGNBP2, GHRH, GK5, GLI2, GLRX5, GNL3L, GPM6A, GPR179, GREB1L, GRIA4, GRID2, GRIN2B, GRM1, GRM8, GRSF1, GUCA1A, GUCY1A2, HAUS5, HECTD4, HFM1, HHIPL1, HINT3, HIVEP2, HMCES, HMGCS2, HOXA5, HOXB3, HS3ST5, HSPBAP1, HYOU1, IBTK, IGF2, IL1RAPL2, INTS14, IPCEF1, IRAG2, ITGA8, ITGAL, IZUMO3, JAG2, KATNIP, KCNV1, KCTD17, KEAP1, KIF1B, KIF21A, KLHL2, KRAS, KRTAP9-1, L3MBTL3, LAMP3, LBX1, LETM2, LILRA5, LINGO1, LIPN, LNPK, LNX1, LONP1, LPA, LRP1B, LRRC31, LRRC7, LRRN2, LUC7L2, MAB21L4, MAGEL2, MAMDC4, MAP1B, MAP2, MAP3K21, MAST1, MCM8, ME1, MED25, MEIG1, MEOX2, METRN, METTL25, MIOS, MIS18A, MMP27, MROH2B, MSH5, MTFR2, MUC12, MUC2, MUC4, MYH2, MYO10, MYO18B, MYO1C, MYOM3, MYT1, NBEA, NBEAL1, NCAPG, NCAPH, NDRG4, NEU3, NIPAL4, NLGN4X, NOS1, NOTCH4, NPHS1, NRCAM, NRXN1, NRXN2, NUDCD1, NUDT7, NUP107, NUP133, ODAD2, OGT, OIT3, OR2B11, OR2C3, OR52N1, OR6S1, OR6V1, OR8J3, OTUD6A, OXCT1, P2RX3, PADI3, PARL, PARP4, PCDH11X, PCDH15, PCDH8, PCDHB10, PCDHB3, PCDHB5, PDE4DIP, PDZK1IP1, PER1, PHF23, PHF3, PHF8, PHIP, PIK3CG, PKN2, PLCH2, PLEKHS1, POLH, PPEF2, PPP1R15B, PPP1R3C, PPP2R1B, PRELID2, PRKCG, PRKG1, PRR32, PRR5, PRRC2B, PRSS38, PSMC6, PSME4, PTPN13, PUM2, RAB3IL1, RAB8B, RANBP2, RASGRF1, RBBP8NL, RBFOX1, RBM10, RBM46, RBMXL3, RDX, REG3A, RET, RETREG3, RNF20, RNF44, RNMT, RPSA, RPTOR, RUVBL1, RYR2, SACK1C, SACS, SALL3, SAMD15, SAMD3, SCG3, SCLT1, SCN1A, SDHAF3, SEC23A, SEC62, SEMA4A, SERINC3, SFRP2, SFRP4, SGO2, SH3GLB1, SH3KBP1, SH3TC2, SHANK2, SHISA2, SHKBP1, SI, SIK2, SLC12A5, SLC17A3, SLC22A14, SLC25A13, SLC2A1, SLC32A1, SLC44A4, SLC46A3, SLC4A4, SLC6A1, SLC7A14, SNTG1, SNX18, SP8, SPAG16, SPATA13, SPATA31E1, SPEM2, SPPL2C, SPTA1, SPTBN2, SRA1, SRRT, STARD8, STK11, STPG2, SYNE2, SYT1, TBC1D32, TCFL5, TIA1, TMED7-TICAM2, TMEM119, TNIP1, TNN, TPRA1, TRAK2, TRIM5, TRIML2, TRMT9B, TRPC5, TRPC6, TRPM6, TRPM7, TTC6, UBOX5, UBP1, UBXN2A, UFL1, UGT2B10, UNC80, USH2A, USP18, VPS50, VSTM2B, VWC2, VWDE, VWF, WASF2, WIPF1, WLS, WNT10A, WTIP, XK, XKR7, XPO4, YLPM1, ZBTB34, ZFHX4, ZFP37, ZIC4, ZKSCAN5, ZNF160, ZNF211, ZNF215, ZNF267, ZNF318, ZNF354C, ZNF441, ZNF605, ZNF646, ZNF667, ZNF80, ZNF804A, ZNF831, ZNF99, ZSCAN21
Column: jciinsight-7-155804-s146.xlsx-All_mut_TB-CGI_gene
Caption: Supplemental data set 2

Genes (156): ACKR5, ADAM19, ADAMTS16, ADAMTS6, AGT, ANKAR, APOBR, ARMCX4, ASXL3, ATP13A1, ATRNL1, C5orf15, CAP2, CAVIN1, CCDC102A, CCL3, CDH23, CDH6, CFAP46, CFAP65, CHP2, COL3A1, CSH2, CSMD1, CTSZ, CUX2, CXCL12, DCAF12L1, DCHS1, DNAH5, DNAH9, EBF3, EIF2AK4, EOLA2, ERG28, EXOC3L4, FAM181B, FAM47B, FAT2, FNDC1, FRG2C, FSIP2, GALNT5, GGNBP2, GK5, GLI2, GPR179, GREB1L, GRIN2B, GUCY1A2, HECTD4, HFM1, HIVEP2, HOXB3, IGF2, KATNIP, KCNV1, KEL, LAMP3, LBX1, LIPN, LONP1, LPA, LRRC7, LRTM3, MAGEL2, MAMDC4, MAST1, MED25, METRN, MIOS, MROH2B, MUC2, MYO10, MYT1, NBEA, NBEAL1, NCAPG, NEU3, NLGN1, NUP107, OAF, OR2B11, OR2C3, OR6K6, OR6V1, OTUD6A, P2RX3, P2RY13, PADI3, PADI6, PCDHB10, PCDHB3, PCDHB5, PDZK1IP1, PHIP, PLCH2, PPEF2, PPP1R15B, PRR32, PRR5, PRRC2B, PRSS38, RAB3IL1, RBBP8NL, RBMXL3, RETREG3, RNF20, RTP5, RYR2, SACK1C, SACS, SALL3, SAMD15, SCLT1, SDHAF3, SFRP4, SH3TC2, SLC2A1, SLC32A1, SLC6A1, SLC7A14, SPATA31D1, SPEM2, SPPL2C, SPTA1, SPTBN2, SRA1, STK11, TMEM119, TNN, TRAK2, TRPC5, TTC6, UBXN2A, USH2A, VWC2, VWDE, VWF, WNT10A, WTIP, XK, XKR7, YLPM1, ZBTB34, ZFHX4, ZNF215, ZNF318, ZNF324B, ZNF354C, ZNF646, ZNF80, ZNF804A, ZNF831, ZNF99, ZSCAN21
Column: jciinsight-7-155804-s146.xlsx-Mut_TB-CDX-Gene_Name
Caption: Supplemental data set 2

Genes (10): ARID1B, CHEK2, CUX1, ERC1, KEAP1, KRAS, RBM10, RET, SFRP4, STK11
Column: jciinsight-7-155804-s146.xlsx-Mut_TB-CDX-CGC_Gene_Symbol
Caption: Supplemental data set 2

Genes (263): ACKR5, ACTG2, ADAM19, ADAM32, ADAMTS16, ADAMTS6, ADGRL3, AGT, AKAP14, ALKBH8, AMTN, ANK3, ANKAR, APOBR, APOL3, ARHGEF11, ARHGEF6, ARID1B, ARMCX4, ASXL3, ATP13A1, ATP6V1C2, ATRNL1, B3GALT5, BEND4, BIRC7, BTF3L4, BTNL9, C2CD5, C5orf15, CACNA1C, CACNA1E, CAP2, CASP5, CASS4, CAVIN1, CCDC102A, CCL3, CCN4, CD276, CDH23, CDH6, CES5A, CFAP46, CFAP65, CHEK2, CHIT1, CHP2, CNGA1, COA8, COL3A1, CSAG1, CSH2, CSMD1, CTNNA2, CTNNA3, CTPS2, CTSZ, CUX1, CUX2, CYB561, CYP26B1, DCAF12L1, DCHS1, DNAH5, DNAH9, EBF3, ECT2, EIF2AK4, EOLA2, ERC1, ERG28, FAM181B, FAM193A, FAM47B, FAT2, FBXL7, FBXO44, FCRL3, FKBP9, FLNA, FNBP4, FNDC1, FRG2, FSIP2, GABRB2, GALNT5, GALNT9, GGNBP2, GK5, GLI2, GNL3L, GPM6A, GPR179, GREB1L, GRID2, GRIN2B, GRM8, GUCA1A, GUCY1A2, HECTD4, HFM1, HHIPL1, HIVEP2, HMCES, HOXB3, IBTK, IGF2, ITGA8, ITGAL, JAG2, KATNIP, KCNV1, KEAP1, KIF21A, KLHL2, KRAS, LAMP3, LBX1, LINGO1, LIPN, LNX1, LONP1, LPA, LRRC7, LRRN2, MAB21L4, MAGEL2, MAMDC4, MAP1B, MAP3K21, MAST1, MED25, METRN, MIOS, MROH2B, MUC2, MUC4, MYO10, MYO18B, MYO1C, MYT1, NBEA, NBEAL1, NCAPG, NCAPH, NDRG4, NEU3, NIPAL4, NLGN4X, NOS1, NRCAM, NRXN1, NRXN2, NUDT7, NUP107, ODAD2, OGT, OR2B11, OR2C3, OR6V1, OTUD6A, P2RX3, PADI3, PARL, PCDH11X, PCDHB10, PCDHB3, PCDHB5, PDZK1IP1, PHF23, PHF8, PHIP, PIK3CG, PKN2, PLCH2, PPEF2, PPP1R15B, PRELID2, PRR32, PRR5, PRRC2B, PRSS38, RAB3IL1, RASGRF1, RBBP8NL, RBFOX1, RBM10, RBMXL3, REG3A, RET, RETREG3, RNF20, RPSA, RPTOR, RYR2, SACK1C, SACS, SALL3, SAMD15, SCLT1, SDHAF3, SEMA4A, SFRP4, SH3TC2, SLC12A5, SLC22A14, SLC25A13, SLC2A1, SLC32A1, SLC6A1, SLC7A14, SNTG1, SPATA13, SPEM2, SPPL2C, SPTA1, SPTBN2, SRA1, SRRT, STARD8, STK11, SYT1, TCFL5, TMED7-TICAM2, TMEM119, TNIP1, TNN, TPRA1, TRAK2, TRIML2, TRPC5, TRPM7, TTC6, UBOX5, UBXN2A, UGT2B10, USH2A, VWC2, VWDE, VWF, WIPF1, WLS, WNT10A, WTIP, XK, XKR7, YLPM1, ZBTB34, ZFHX4, ZIC4, ZKSCAN5, ZNF215, ZNF318, ZNF354C, ZNF605, ZNF646, ZNF667, ZNF80, ZNF804A, ZNF831, ZNF99, ZSCAN21
Column: jciinsight-7-155804-s146.xlsx-Mut_TB-CDX-CGI_gene
Caption: Supplemental data set 2

Genes (15): ABI1, ATRX, BUB1B, CNTRL, ELF4, FANCD2, FCRL4, KAT6B, LRP1B, PDE4DIP, PER1, PTPN13, RANBP2, ROS1, WRN
Column: jciinsight-7-155804-s146.xlsx-Mut_only_in_TB-CGC_Gene_Symbol
Caption: Supplemental data set 2

Genes (7): ALK, ERG, ETV6, FGFR1, IGH, KMT2A, PDGFRB
Column: jciinsight-7-155804-s146.xlsx-Mut_only_in_TB-CGC_Translocation_Partner
Caption: Supplemental data set 2

Genes (176): ABCA12, ABCC9, ADGB, ADGRG2, ANKRD62, ANP32B, ARFGEF2, ARHGAP10, ARHGAP18, ARL1, ARMC3, ATRNL1, ATRX, ATXN2, B3GALT1, BPTF, C2CD5, CENPE, CEP350, CERT1, CLSPN, CMYA5, CNOT10, CNTN6, COP1, COPB1, COX7B2, CSMD3, CYLC2, DAZL, DLG2, DNAH8, DNAJC13, DPP6, DPPA4, EIF5B, ELF4, ENTHD1, EPGN, ERVV-1, EYA4, F13B, FAM185A, FANCD2, FBXO47, FBXW2, FCHSD2, FCRL4, FGD6, FILIP1, FRMPD3, FSIP2, FXR1, GABRG1, GFPT1, GFRAL, GHRH, GLRX5, GRIA4, GRM1, GRSF1, HAUS5, HINT3, HMGCS2, HOXA5, HS3ST5, HSPBAP1, HYOU1, IL1RAPL2, INTS14, IPCEF1, IRAG2, IZUMO3, KCTD17, KIF1B, KRTAP9-1, L3MBTL3, LETM2, LILRA5, LNPK, LRP1B, LRRC31, LUC7L2, MAP1B, MAP2, MCM8, ME1, MEIG1, MEOX2, METTL25, MIS18A, MMP27, MSH5, MTFR2, MUC12, MYH2, MYOM3, NOTCH4, NPHS1, NUDCD1, NUP133, OIT3, OR52N1, OR6S1, OR8J3, OXCT1, PARP4, PCDH15, PCDH8, PDE4DIP, PER1, PHF3, PLEKHS1, POLH, PPP1R3C, PPP2R1B, PRKCG, PRKG1, PSMC6, PSME4, PTPN13, PUM2, RAB8B, RANBP2, RBM46, RDX, RNF44, RNMT, RUVBL1, RYR2, SAMD3, SCG3, SCN1A, SEC23A, SEC62, SERINC3, SFRP2, SGO2, SH3GLB1, SH3KBP1, SHANK2, SHISA2, SHKBP1, SI, SIK2, SLC17A3, SLC44A4, SLC46A3, SLC4A4, SNX18, SP8, SPAG16, SPATA31E1, STPG2, SYNE2, TBC1D32, TIA1, TNIP1, TRIM5, TRMT9B, TRPC6, TRPM6, UBP1, UFL1, UNC80, USP18, VPS50, VSTM2B, WASF2, XPO4, ZFP37, ZNF160, ZNF211, ZNF267, ZNF441, ZNF667
Column: jciinsight-7-155804-s146.xlsx-Mut_only_in_TB-CGI_gene
Caption: Supplemental data set 2

Genes (229): ACKR5, ADAM19, ADAMTS16, ADAMTS6, ADCY2, AGT, ALPI, ANKAR, ANKRD30B, ANKS1A, APOBR, ARMCX4, ASXL3, ATP13A1, ATRNL1, BFAR, BPI, BTN1A1, C5orf15, C8orf89, CAP2, CAVIN1, CCDC102A, CCKAR, CCL3, CDC5L, CDCA5, CDH23, CDH6, CFAP46, CFAP65, CHP2, CIRSR, CKS2, CNNM1, COL3A1, COL7A1, CPLANE1, CSH2, CSMD1, CSTF2T, CTSZ, CUX2, CXCL12, DCAF12L1, DCDC1, DCHS1, DNAH5, DNAH7, DNAH9, DRD5, E2F7, EBF3, EIF2AK4, EOLA2, ERG28, EXOC3L4, FAM181B, FAM47B, FAT2, FNDC1, FRG2C, FSIP2, GALNT5, GGNBP2, GK5, GLI2, GPR179, GPR33, GREB1L, GRIN2B, GUCY1A2, GUCY2C, GZMK, H2BC13, HDIP1, HECTD4, HFM1, HIVEP2, HOXB3, IGF2, IGFBP1, KANK4, KATNIP, KBTBD7, KCNV1, KEL, KRR1, LAMP3, LBX1, LIPN, LONP1, LPA, LRRC7, LRTM3, LYN, MAGEB18, MAGEL2, MAMDC4, MAST1, MBTD1, MED25, METRN, MIOS, MRC1, MROH2B, MRTO4, MUC2, MYH4, MYH7, MYO10, MYT1, NBEA, NBEAL1, NCAPG, NDC80, NEU3, NLGN1, NLK, NOTCH4, NT5C1A, NUP107, OAF, OR10K2, OR2B11, OR2C3, OR2W3, OR51B4, OR52R1, OR5M11, OR6K6, OR6V1, OTUD6A, P2RX3, P2RY13, PADI3, PADI6, PCBP1, PCDHB10, PCDHB3, PCDHB5, PCDHB8, PDZK1IP1, PGK1, PHIP, PLCH2, POU4F1, PPEF2, PPP1R15B, PRR32, PRR5, PRRC2B, PRSS38, RAB11B, RAB3IL1, RAP2A, RBBP8NL, RBM6, RBMXL3, RETREG3, RNF20, RPL10A, RTP5, RYR2, SACK1C, SACS, SALL3, SAMD15, SCLT1, SDHAF3, SEMA5A, SFRP4, SH3TC2, SLAMF8, SLC17A6, SLC2A1, SLC32A1, SLC35A4, SLC6A1, SLC7A14, SMARCA5, SPACDR, SPARC, SPATA31D1, SPEM2, SPPL2C, SPTA1, SPTBN2, SRA1, SRP54, STK11, TBL3, TIMM23, TMEM119, TNN, TRAK2, TRPC5, TTC33, TTC6, TXNL1, UBLCP1, UBR2, UBXN2A, USH2A, VWC2, VWDE, VWF, WBP11, WDR49, WNT10A, WTIP, XK, XKR7, YLPM1, ZBTB34, ZFHX4, ZGRF1, ZIC5, ZNF215, ZNF235, ZNF318, ZNF324B, ZNF354C, ZNF646, ZNF80, ZNF804A, ZNF831, ZNF99, ZSCAN21
Column: jciinsight-7-155804-s146.xlsx-All_mut_CDX-Gene_Name
Caption: Supplemental data set 2

Genes (14): ARID1B, CHEK2, COL2A1, CUX1, ERC1, GRIN2A, KEAP1, KRAS, NUTM1, RBM10, RET, SFRP4, STK11, TSHR
Column: jciinsight-7-155804-s146.xlsx-All_mut_CDX-CGC_Gene_Symbol
Caption: Supplemental data set 2

Genes (382): ABLIM1, ACAN, ACKR5, ACTG2, ADAM19, ADAM32, ADAMTS16, ADAMTS6, ADCY2, ADGRL3, AGT, AKAP14, ALKBH8, ALPI, AMD1, AMTN, ANGPT4, ANK2, ANK3, ANKAR, ANKRD30B, ANKS1A, AP2M1, APH1A, APOBR, APOL3, ARHGEF11, ARHGEF6, ARID1B, ARMCX4, ASXL3, ATP13A1, ATP6V1C2, ATRNL1, AURKAIP1, B3GALT5, BAZ1A, BEND4, BFAR, BIRC7, BPI, BTF3L4, BTN1A1, BTNL9, C2CD5, C5orf15, CACNA1C, CACNA1E, CAP2, CASP5, CASS4, CAVIN1, CCDC102A, CCDC138, CCKAR, CCL3, CCN4, CD276, CDC5L, CDCA5, CDH23, CDH6, CES5A, CFAP46, CFAP65, CHEK2, CHIT1, CHP2, CIRSR, CKS2, CNGA1, CNN3, CNNM1, CNOT1, COA8, COL2A1, COL3A1, COL7A1, CPLANE1, CSAG1, CSH2, CSMD1, CSTF2T, CTNNA2, CTNNA3, CTPS2, CTSZ, CUX1, CUX2, CYB561, CYP26B1, CYP51A1, DCAF12L1, DCHS1, DCUN1D1, DNAH5, DNAH7, DNAH9, DRD5, DSCAM, E2F7, EBF3, ECT2, EIF2AK4, EOLA2, ERC1, ERG28, ERVMER34-1, EYS, FAM181B, FAM193A, FAM47B, FAT2, FBXL7, FBXO44, FCRL3, FKBP9, FLNA, FNBP4, FNDC1, FRG2, FSIP2, GABRB2, GALNT5, GALNT9, GGNBP2, GK5, GLI2, GNL3L, GPM6A, GPR179, GREB1L, GRID2, GRIN2A, GRIN2B, GRM8, GUCA1A, GUCY1A2, GUCY2C, GZMK, H2BC13, HDIP1, HECTD4, HFM1, HHIPL1, HIVEP2, HMCES, HNRNPH2, HOXB3, IBTK, IDS, IGF2, IGFBP1, IL31RA, ITGA8, ITGAL, JAG2, KANK4, KATNIP, KBTBD7, KCNV1, KEAP1, KIF21A, KLHL13, KLHL2, KRAS, LAMP3, LBX1, LINGO1, LIPN, LNX1, LONP1, LPA, LRRC7, LRRN2, MAB21L4, MAGEA12, MAGEB18, MAGEL2, MAMDC4, MAN1C1, MAP1B, MAP3K21, MAST1, MBTD1, MED25, METRN, MIOS, MKI67, MOGAT3, MRC1, MROH2B, MRTO4, MUC2, MUC4, MYH2, MYH4, MYH7, MYO10, MYO18B, MYO1C, MYT1, NBEA, NBEAL1, NCAPG, NCAPH, NDRG4, NDUFS1, NEU3, NIPAL4, NLGN4X, NLK, NOS1, NOTCH4, NRCAM, NRXN1, NRXN2, NT5C1A, NUDT7, NUP107, NUTM1, ODAD2, OGA, OGT, OR10K2, OR2B11, OR2C3, OR2W3, OR5M11, OR6V1, OSGIN2, OTUD6A, P2RX3, PADI3, PARL, PCBP1, PCDH11X, PCDH19, PCDHB10, PCDHB3, PCDHB5, PCDHB8, PCDHGA3, PCED1A, PCNX1, PDZD4, PDZK1IP1, PGK1, PHF23, PHF8, PHIP, PIK3CG, PKN2, PLCH2, PORCN, POU4F1, PPEF2, PPP1R15B, PRELID2, PRR32, PRR5, PRRC2B, PRSS38, PSMD11, RAB11B, RAB3IL1, RAP2A, RASGRF1, RBBP8NL, RBFOX1, RBM10, RBM46, RBM6, RBMXL3, REG3A, RET, RETREG3, RNF20, RPL10A, RPSA, RPTOR, RYR2, SACK1C, SACS, SALL3, SAMD15, SCLT1, SDHAF3, SEMA4A, SEMA5A, SEZ6L, SFRP4, SH3TC2, SLAMF8, SLC12A5, SLC17A6, SLC22A14, SLC25A13, SLC2A1, SLC32A1, SLC35A4, SLC4A7, SLC6A1, SLC7A14, SLC9A6, SMARCA5, SMIM14, SNTG1, SOCS2, SPACDR, SPARC, SPATA13, SPATC1, SPEM2, SPPL2C, SPTA1, SPTBN2, SRA1, SRP54, SRRT, STARD8, STK11, SYNCRIP, SYT1, TBL3, TCEAL4, TCFL5, TIMM23, TLR10, TLR8, TMED2, TMED7-TICAM2, TMEM119, TMPRSS13, TMTC1, TNIP1, TNN, TPRA1, TRAK2, TRIML2, TRPC5, TRPM7, TSHR, TTC33, TTC6, TTN, TXNL1, UBLCP1, UBOX5, UBR2, UBXN2A, UGT2B10, USH2A, VWC2, VWDE, VWF, WDR49, WIPF1, WLS, WNT10A, WTIP, XK, XKR7, YLPM1, ZBTB34, ZFHX4, ZGRF1, ZIC4, ZIC5, ZKSCAN5, ZNF215, ZNF235, ZNF318, ZNF354C, ZNF605, ZNF646, ZNF667, ZNF80, ZNF804A, ZNF831, ZNF99, ZSCAN21
Column: jciinsight-7-155804-s146.xlsx-All_mut_CDX-CGI_gene
Caption: Supplemental data set 2

Genes (77): ADCY2, ALPI, ANKRD30B, ANKS1A, ASXL3, BFAR, BPI, BTN1A1, C8orf89, CCKAR, CDC5L, CDCA5, CIRSR, CKS2, CNNM1, COL7A1, CPLANE1, CSTF2T, DCDC1, DNAH7, DRD5, E2F7, GPR33, GUCY2C, GZMK, H2BC13, HDIP1, IGFBP1, KANK4, KBTBD7, KRR1, LYN, MAGEB18, MBTD1, MRC1, MRTO4, MUC2, MYH4, MYH7, NDC80, NLK, NOTCH4, NT5C1A, OR10K2, OR2W3, OR51B4, OR52R1, OR5M11, PCBP1, PCDHB10, PCDHB8, PGK1, POU4F1, RAB11B, RAP2A, RBM6, RPL10A, RYR2, SEMA5A, SLAMF8, SLC17A6, SLC35A4, SMARCA5, SPACDR, SPARC, SRP54, TBL3, TIMM23, TTC33, TXNL1, UBLCP1, UBR2, WBP11, WDR49, ZGRF1, ZIC5, ZNF235
Column: jciinsight-7-155804-s146.xlsx-Mut_only_in_CDX-Gene_Name
Caption: Supplemental data set 2

Genes (123): ABLIM1, ACAN, ADCY2, ALPI, AMD1, ANGPT4, ANK2, ANKRD30B, ANKS1A, AP2M1, APH1A, ASXL3, AURKAIP1, BAZ1A, BFAR, BPI, BTN1A1, CCDC138, CCKAR, CDC5L, CDCA5, CIRSR, CKS2, CNN3, CNNM1, CNOT1, COL2A1, COL7A1, CPLANE1, CSTF2T, CYP51A1, DCUN1D1, DNAH7, DRD5, DSCAM, E2F7, ERVMER34-1, EYS, GRIN2A, GUCY2C, GZMK, H2BC13, HDIP1, HNRNPH2, IDS, IGFBP1, IL31RA, KANK4, KBTBD7, KLHL13, MAGEA12, MAGEB18, MAN1C1, MBTD1, MKI67, MOGAT3, MRC1, MRTO4, MUC2, MYH2, MYH4, MYH7, NDUFS1, NLK, NOTCH4, NT5C1A, NUTM1, OGA, OR10K2, OR2W3, OR5M11, OSGIN2, PCBP1, PCDH19, PCDHB10, PCDHB8, PCDHGA3, PCED1A, PCNX1, PDZD4, PGK1, PORCN, POU4F1, PSMD11, RAB11B, RAP2A, RBM46, RBM6, RPL10A, RYR2, SEMA5A, SEZ6L, SLAMF8, SLC17A6, SLC35A4, SLC4A7, SLC9A6, SMARCA5, SMIM14, SOCS2, SPACDR, SPARC, SPATC1, SRP54, SYNCRIP, TBL3, TCEAL4, TIMM23, TLR10, TLR8, TMED2, TMPRSS13, TMTC1, TSHR, TTC33, TTN, TXNL1, UBLCP1, UBR2, WDR49, ZGRF1, ZIC5, ZNF235
Column: jciinsight-7-155804-s146.xlsx-Mut_only_in_CDX-CGI_gene
Caption: Supplemental data set 2

Genes (202): ABCC2, ABRAXAS2, ADAM30, ADAMTS12, ADGRA1, ADGRB3, ADNP2, ADPRM, AGAP6, AIRE, AK9, ANK3, ANKDD1B, ANKRD30A, ANPEP, AP3B1, APOB, ARHGAP42, ASPM, ATP10D, ATP13A4, BRIP1, C3AR1, C5orf22, C5orf52, C7, CAPN8, CCDC136, CCDC171, CCDC180, CCDC198, CDH19, CEP104, CFAP54, CLDN20, COL4A3, COL5A2, COX10, CPA1, CPO, CRADD, CRISPLD1, CRTC2, CSNK1G1, CTR9, CYP27C1, DAPL1, DCAF8L2, DCC, DHX38, DIP2C, DNAH3, DNAH8, DNHD1, DRAXIN, DSG1, EFCAB13, EIF2AK4, ERCC6, F13A1, FAM131C, FAT3, FBXO30, FER, FOXF2, FREM2, GLDC, GNA12, GPR137C, GPR149, GREB1, GRIN2B, GRM3, GRPR, H1-6, H4C3, HDAC4, HIF1AN, HK2, HRG, HSPA1L, HTR1B, IFI44L, IGFN1, IL10RB, IL6R, INPPL1, INTS8, IPO5, ITGA4, ITGAE, ITGB8, ITPR2, JMY, KASH5, KATNIP, KIAA0753, KIAA1549L, KLHL25, LAMA1, LDLRAP1, LGR4, LMBR1L, MASP2, MATN1, MAU2, MCAM, MCM3AP, MDN1, MLPH, MOCOS, MRC1, MROH2A, MROH2B, MRPL43, MUC17, MYBPC3, MYH7, MYLK3, NBAS, NLE1, NOTCH4, ODAM, OR10C1, OR12D2, OR1F1, OR2F2, OR2H2, OR2L3, OR2T3, OR51Q1, OR52B4, OR52D1, OR56A3, OR5M10, OR6B1, P2RX7, PALD1, PARP4, PBRM1, PCSK5, PDE4A, PGM2, PHIP, PIEZO2, PLCG2, PLEKHA7, PLXNC1, PNN, PPARGC1A, PREX1, PROSER1, R3HDM4, RAD21L1, RALGAPA2, RANBP2, RCBTB1, RFPL4B, RGCC, RIGI, RINL, RIT1, RLF, RP1, RTL3, SACK1B, SDK1, SFTPD, SIRT4, SLC15A4, SLFN13, SMR3A, SMYD4, SNX29, SPINK5, STAB2, TAS2R38, TGIF2LX, THAP4, TMEM140, TMEM45B, TNFSF10, TPCN2, TRIM15, TSPAN13, UQCRHL, VAV3, WEE2, WSB1, XYLT2, ZFHX4, ZHX2, ZNF208, ZNF223, ZNF284, ZNF354B, ZNF578, ZNF608, ZNF624, ZNF80, ZSCAN29, ZZEF1
Column: jciinsight-7-155804-s149.xlsx-CTC1-_in_at_least_two_CTCs-Gene_Name
Caption: Supplemental data set 5

Genes (15): BRIP1, CHD4, DNMT3A, ELF4, FANCD2, MYO5A, NIN, NUP214, PBRM1, PTPRB, RANBP2, TFE3, TP53, ZNF331, ZNF521
Column: jciinsight-7-155804-s149.xlsx-CTC1-_in_at_least_two_CTCs-CGC_Gene_Symbol
Caption: Supplemental data set 5

Genes (6): ALK, ERG, NTRK1, PAX5, PDGFRB, ROS1
Column: jciinsight-7-155804-s149.xlsx-CTC1-_in_at_least_two_CTCs-CGC_Translocation_Partner
Caption: Supplemental data set 5

Genes (364): ABCC2, ABRAXAS2, ACSL1, ADAM12, ADAM30, ADAMTS10, ADAMTS12, ADGRB3, ADH7, ADI1, ADNP, ADNP2, ADPRM, AGAP6, AGFG1, AIRE, AK9, AKAP13, AMTN, ANK3, ANKDD1B, ANKRD30A, ANLN, ANPEP, AP3B1, APOB, ARHGAP25, ARHGAP42, ARMC9, ASPM, ATP10D, ATP13A4, ATXN3, BAG6, BANP, BRIP1, C3AR1, C5orf22, C5orf52, C7, C9orf43, CAPN8, CARD8, CCDC136, CCDC171, CCDC180, CCDC198, CCDC81, CCHCR1, CD109, CD163L1, CD48, CDH10, CDH19, CDK5RAP2, CEP104, CEP85L, CFAP54, CFAP97, CGNL1, CHD4, CIT, CLCN7, CNOT1, COL11A1, COL21A1, COL4A3, COL5A1, COL5A2, COQ8B, COX10, CPA1, CPED1, CPO, CRADD, CRISPLD1, CRTC2, CSMD3, CSNK1G1, CTCFL, CTR9, CUL7, CYP27C1, DAPL1, DCAF6, DCAF8L2, DCC, DDX31, DEPTOR, DGKG, DHX35, DHX38, DIP2A, DIP2C, DNAAF11, DNAH3, DNAH8, DNAI2, DNHD1, DNMT3A, DOCK1, DRAXIN, DSC2, DSG1, DYDC2, EDA2R, EFCAB13, EIF2AK4, EIF4E2, EIF4ENIF1, ELAPOR1, ELF4, ERCC6, ETFBKMT, EYS, F13A1, FAM131C, FAM194C, FANCD2, FAT3, FBXO30, FER, FHL2, FN1, FOXF2, FREM2, GALNT4, GHR, GLDC, GNA12, GNL3, GPR137C, GPR149, GPRC6A, GREB1, GRIK1, GRIK4, GRIN2B, GRM3, GRPR, H1-6, H4C3, HDAC4, HDHD3, HGFAC, HIF1AN, HK2, HOMER1, HRG, HSPA1L, HTATIP2, HTR1B, ICAM3, IFI44L, IGFN1, IL10RB, IL16, IL6R, INPP5B, INPPL1, INTS8, IPO5, IQCB1, IQGAP2, ITGA4, ITGAE, ITGB8, ITIH5, ITPR2, JMJD1C, JMY, KASH5, KATNIP, KDELR3, KIAA0753, KIAA1549L, KIAA1958, KIF13A, KLHL25, LAMA1, LDLRAP1, LGR4, LIG4, LMBR1L, LRBA, MARCHF8, MASP2, MATN1, MAU2, MBD1, MCAM, MCM3AP, MDN1, MLPH, MOCOS, MOG, MRC1, MRO, MROH2A, MROH2B, MRPL43, MRPL47, MS4A3, MSANTD3-TMEFF1, MTERF1, MTTP, MUC17, MXD1, MYBPC3, MYH7, MYLK3, MYO5A, NBAS, NGEF, NIBAN3, NIN, NLE1, NLRP12, NLRP8, NOTCH4, NPNT, NQO1, NUP214, OCA2, ODAM, OR10C1, OR12D2, OR1F1, OR2F2, OR2H2, OR2T3, OR52B4, OR52D1, OR56A3, OR5M10, OR6B1, OTOG, P2RX7, PALD1, PARP4, PBRM1, PBXIP1, PCDH9, PCSK5, PDE1C, PEG3, PELP1, PGM1, PGM2, PHIP, PHYHIPL, PIEZO2, PLCG2, PLEKHA7, PLIN3, PLOD1, PLXNC1, PMF1, PNN, PPARGC1A, PREX1, PRKCG, PROSER1, PRRC2A, PTPRB, R3HDM4, RAD21L1, RALGAPA2, RANBP2, RCBTB1, RFPL4B, RFX2, RGCC, RIGI, RIN2, RINL, RIT1, RLF, RP1, RTL3, RUFY3, SACK1B, SALL1, SAMD9, SARDH, SDK1, SEMA3E, SETD6, SFTPD, SH3BGR, SIL1, SIRT4, SLC12A1, SLC12A3, SLC14A1, SLC15A4, SLC17A4, SLC1A7, SLC24A4, SLC44A3, SLFN13, SMR3A, SMTN, SMYD4, SPINK5, ST3GAL1, STAB2, STAP1, STAU1, STON1-GTF2A1L, SUGCT, SYTL1, SYTL3, TAS2R38, TCF4, TCP11L1, TEP1, TESK1, TFE3, TGIF2LX, TGOLN2, THAP4, TIMM17B, TMC7, TMEM140, TMEM143, TMEM45B, TMPRSS3, TNFSF10, TP53, TPCN2, TRIM15, TRIM46, TRIP12, TRMT1L, TSPAN13, TTN, UBP1, VAV3, VWA5A, WDR4, WEE2, WSB1, XYLT2, YAE1, ZBTB35, ZC3HC1, ZFHX4, ZHX2, ZKSCAN7, ZNF208, ZNF223, ZNF224, ZNF284, ZNF331, ZNF354B, ZNF521, ZNF578, ZNF608, ZNF624, ZNF641, ZNF80, ZSCAN29, ZZEF1
Column: jciinsight-7-155804-s149.xlsx-CTC1-_in_at_least_two_CTCs-CGI_gene
Caption: Supplemental data set 5

Paper: PMC9220846 (part 1 of 3)
